Paper: PMC7868561
Source: Rummagene, which extracts columns of genes from supplementary tables. Genes are given as human symbols even where the study used another organism, and not in the table's order.

Column: fgene-11-590672.nxml--Hostgene
Caption: of randomly selected twelve circRNAs associated with SEs by Real-time PCR and Sanger sequencing (**Table 1**)  These circRNAs were verified by Real-time PCR and they are associated with SERNF13TOLLIPRPPH1ERGIC1ABHD2ARID1ADHX34LDLRFLNBPHACTR2ZCCHC14ZKSCAN1
Genes (11): ABHD2 ARID1A DHX34 ERGIC1 FLNB LDLR PHACTR2 RNF13 TOLLIP ZCCHC14 ZKSCAN1
